Source: Rummagene, which extracts columns of genes from supplementary tables. Genes are given as human symbols even where the study used another organism, and not in the table's order.

Genes (6): CD59, CLU, CPVL, FGL2, HLA-DPA1, IL7R
Column: main.nxml--Gene
Caption: whole genomic version of GES with appropriate power (for description of the genes see **Table 1**)  Characteristics of the seven genes used for the generation of the genomic scoreTLR 5CD59CLUFGL2IL7RHLA-DPA1CPVL

Paper: PMC4856796
